Source: Rummagene, which extracts columns of genes from supplementary tables. Genes are given as human symbols even where the study used another organism, and not in the table's order.

Genes (55): AASS, ACSM1, ALB, AMBP, APOA2, ATP6V1A, CPEB3, CWF19L2, DDX50, DYNLL2, ESD, EVI5, FKBP4, GPX7, GRB7, GTF3C6, HGFAC, HNF1B, IFI30, IGFBP1, LEAP2, LIPG, MIA2, NOSIP, NR0B2, NR1H4, NR1I3, NR5A2, NUFIP2, OAZ3, PAH, PARP16, PEX7, POLI, PROS1, PRR15, PRRG2, PSMD13, RASSF6, RASSF7, RETREG1, RNF125, SEC16B, SEMA4A, SLC40A1, SLC6A13, SPATC1, TENT2, TLE4, TMEM11, TRAF3IP3, TTR, UGT1A1, UMPS, ZBTB39
Column: 12859_2016_938_MOESM5_ESM.xls-Origin-Opossum_3_0; 12859_2016_938_MOESM5_ESM.xls-Symbol-Opossum_3_0

Genes (44): ACSL1, ATOH8, BIRC3, CCL2, CEBPD, CRISPLD2, DDIT4, DUSP1, ESYT2, ETNK2, FKBP5, FOS, GMPR, IER3, IP6K3, IRS2, KDF1, KLF9, KRT6C, NFKBIA, NNMT, OGFRL1, PCED1B, PEBP4, PER1, PHACTR3, PLK2, PNLIP, RASD1, RGCC, RGS2, SESN1, SGK1, SLC25A18, SLCO4A1, SPINK13, TDRD9, TENT5B, TMEM100, TMEM61, TSC22D3, TUBA3C, ZBTB16, ZFP36
Column: 12859_2016_938_MOESM5_ESM.xls-Symbol-ENCODE_ChIP-Seq_Significance_Tool

Genes (33): AGBL5, ALOXE3, ANG, ARNT, B4GAT1, C10orf90, CCDC107, CDKL4, CFAP418, DPP9, GSTA4, HMGN4, HSPA6, ILF2, KNL1, LASP1, LTA4H, MED16, NDUFS7, PARP2, POLG, POLR3E, PPP6R3, PRMT5, RAB11A, RNASE4, RPS29, SACM1L, SHF, SMU1, SPEF2, TIA1, TMEM259
Column: 12859_2016_938_MOESM5_ESM.xls-Symbol-CSCAN

Genes (40): ACSL1, ATOH8, BIRC3, CCL2, CEBPD, CRISPLD2, DDIT4, DUSP1, ESYT2, ETNK2, FKBP5, FOS, GMPR, IER3, IP6K3, IRS2, KDF1, KLF9, KRT6C, NFKBIA, NNMT, OGFRL1, PCED1B, PEBP4, PER1, PLK2, PNLIP, RASD1, RGCC, RGS2, SESN1, SGK1, SLCO4A1, SPINK13, TENT5B, TMEM61, TSC22D3, TUBA3C, ZBTB16, ZFP36
Column: 12859_2016_938_MOESM5_ESM.xls-Symbol-Unnamed_12

Genes (74): ACSL1, ADGRG3, ALPL, ANKRD22, ANXA3, APMAP, ARG1, ATP9A, B4GALT5, BCL6, CA4, CAMP, CASP5, CD163, CD177, CDK5RAP2, CKAP4, CLEC4D, CST7, CYSTM1, DYSF, ECHDC3, F5, FCGR1A, FKBP5, GADD45A, GAS7, GYG1, H2AC18, H2AC19, H2AC20, HK3, HP, IL18R1, IL18RAP, IL1R2, IRAK3, KCNJ15, KIF1B, KRTAP19-6, LILRA6, LRG1, MCEMP1, MKNK1, MMP9, MTARC1, OLAH, PADI4, PFKFB3, PGD, PGLYRP1, PGS1, PHC2, PYGL, QPCT, REPS2, RETN, S100A12, SAMSN1, SAP30, SERPINB1, SH3GLB1, SIPA1L2, SLC22A4, SLC26A8, SLC2A11, SLPI, SRPK1, TLR5, TNFAIP6, UPP1, VNN1, YOD1, ZDHHC19
Column: 12859_2016_938_MOESM4_ESM.xls-Arkusz1-Unnamed_1

Genes (57): ABLIM1, ATP8B2, BCL11B, CCND2, CCR7, CD2, CD247, CD27, CD3D, CD3E, CD5, CD6, CD7, CD8A, CD96, CDC25B, ECHDC2, EEIG1, EOMES, EPHX2, ESYT1, ETS1, EVL, FCER1A, FCGBP, FCMR, FLT3LG, GNLY, GZMK, HDC, HLA-DPA1, HLA-DRB3, IL2RB, IL32, IL7R, ITK, KLRB1, LDHB, LEF1, LIME1, MAL, PCED1B, PIK3IP1, PLAAT4, PVRIG, RPS4X, S1PR5, SBK1, SKAP1, SPOCK2, ST6GAL1, STMN3, TNFRSF25, TRABD2A, UBASH3A, VEGFB, ZAP70
Column: 12859_2016_938_MOESM4_ESM.xls-Arkusz1-Unnamed_7

Paper: PMC4751710
